Paper: PMC8829550
Gene lists read by software from the paper's tables and supplementary files (Rummagene). Names were converted to human gene symbols, whatever the organism studied; row order is not kept.

Column: Table_1.docx-1-Gene
Caption: human blood donors were separated into young (23-30 years) and old (60-68 years) donors (**Supplementary Table 1**)  Click here for additional data file
Genes (18): U2AF2 JAK1 LEF1 IL4 GATD3 FOXO3 ZNF483 SLC35A5 TNF IL6 IL3 SMAD3 IL5 EZR TTC17 GAPVD1 CCR4 RNF40
